Paper: PMC9085754
Gene lists read by software from the paper's tables and supplementary files (Rummagene). Names were converted to human gene symbols, whatever the organism studied; row order is not kept.

Column: 41598_2022_11214_MOESM12_ESM.docx-0-Genes
Caption: due to the same location at chromosome 11 of MALAT1 and CD44 (Supplementary Table **S6**)  Supplementary Table S6
Genes (5): SPARC, TIMP1, SNAI2, CD44, FN1

Column: 41598_2022_Article_11214.nxml--Gene_name
Caption: of 91 nodes (genes/proteins) and 125 edges (interaction between the nodes) including 48 lncRNAs, **3**  Quantitative analyses of LncRNA-TFs-Gene (hub gene) regulatory network based on out-degree and betweenness centralityMALAT1EGR1ARYBX1NFKB1FOSETS1HOTAIRH19HIF1A
Genes (7): FOS, NFKB1, EGR1, HIF1A, ETS1, AR, YBX1
